Paper: PMC12150555
Source: Rummagene, which extracts columns of genes from supplementary tables. Genes are given as human symbols even where the study used another organism, and not in the table's order.

Column: 13048_2025_Article_1687.nxml-Table_1-Index
Genes (8): ESR2 MAP1LC3A ESR1 PCNA IGF1 GDF9 GAPDH CCND1
